Paper: PMC7010316
Gene lists read by software from the paper's tables and supplementary files (Rummagene). Names were converted to human gene symbols, whatever the organism studied; row order is not kept.

Column: LSA-2019-00599_TableS1.docx-0-HGNC_symbols
Genes (35): CORO1A, IGSF6, CD79A, CCR1, PSTPIP1, BLK, CXCR6, SNX22, PTPRCAP, S100A8, CD3E, MS4A4A, TRPV2, ITGAM, ITGAX, ICOS, SLA, CD27, CD72, BIN2, ARHGAP45, SPI1, NCF4, CD3D, CYTH4, DPEP2, CCL19, CD3G, S100A9, TYMP, ARHGAP9, BTK, LAPTM5, JAML, TBC1D10C
